Paper: PMC8222689
Source: Rummagene, which extracts columns of genes from supplementary tables. Genes are given as human symbols even where the study used another organism, and not in the table's order.

Column: Table_1.XLSX-geni-Supplementary_Table_1_List_of_genes_and_regions_included_in_SureSelect_custom_panel
Caption: Technologies, Santa Clara, CA, United States was designed to target 92 genes (listed in **Supplementary Table 1**)  List of genes and regions included in SureSelect custom panel  Click here for additional data file
Genes (108): ACD, AGR3, ALK, APC, ARID1A, ARID1B, ARNT, ASIP, ASXL2, ATM, ATR, ATRX, BAP1, BCOR, BLM, BRAF, CARD11, CASP8, CCND1, CCNE1, CDK4, CDKN2A, CDKN2B, CIC, CREBBP, CTNNB1, DOT1L, EGFR, EP300, EPHA3, EPHA5, EPHA7, ERBB2, ERBB3, ERBB4, FAT1, FBXW7, FGFR2, FLT4, FTO, GC, GRIN2A, H1-2, HGF, HNF1A, INPP4B, IRF4, JAK3, KDM5A, KDR, KEAP1, KIT, KMT2C, KMT2D, KRAS, MC1R, MCL1, MDC1, MED12, MET, MGA, MITF, MTOR, MX2, MYC, NF1, NF2, NOTCH1, NOTCH2, NOTCH3, NOTCH4, NRAS, NTRK1, NTRK3, OCA2, PALB2, PARP1, PBRM1, PIK3C2G, PIK3CA, PIK3CG, PLCG2, POLD1, POT1, PPP6C, PTPRD, PTPRT, RB1, RBM10, RET, RHOA, ROS1, RPTOR, SETD2, SLC45A2, SMAD4, SMARCA4, SPEN, STAG2, STK11, STN1, TERT, TGFBR1, TMEM38B, TP53, TYR, TYRP1, ZFHX3

Column: fcell-09-666156.nxml--Unnamed_0
Caption: Alterations with population allele frequency (Genome Aggregation Database, GnomAD; Karczewski et al., **2**)  Mutation report of tumor, ccfDNA and CTCs from Pt#95GeneARID1ASPENPIK3CGFGFR2KMT2DFAT1KMT2CMGAPTPRDASXL2
Genes (10): ARID1A, ASXL2, FAT1, FGFR2, KMT2C, KMT2D, MGA, PIK3CG, PTPRD, SPEN
